Source: Rummagene, which extracts columns of genes from supplementary tables. Genes are given as human symbols even where the study used another organism, and not in the table's order.

Genes (17): ALKBH5, FTO, IGF2BP1, IGF2BP2, IGF2BP3, METTL14, METTL16, METTL3, RBM15, VIRMA, WTAP, YTHDC1, YTHDC2, YTHDF1, YTHDF2, YTHDF3, ZC3H13
Column: fonc-12-970833.nxml--m6A_regulator
Caption: to mainly summarize and discuss relevant cutting-edge research on m6A agonists or inhibitors ( **Table 2**)  RNA m6A Modified agonists or inhibitors Discussion and future perspectivesm6A writer complexMETTL3FTOALKBH5IGF2BP1

Paper: PMC9548694
